Source: Rummagene, which extracts columns of genes from supplementary tables. Genes are given as human symbols even where the study used another organism, and not in the table's order.

Genes (6): GPR84, GPR119, FFAR3, FFAR1, FFAR4, FFAR2
Column: v1.xml-Table_2-GPCR

Paper: PMC3419590
